Gene lists read by software from the paper's tables and supplementary files (Rummagene). Names were converted to human gene symbols, whatever the organism studied; row order is not kept.

Genes (22): ANKRD28, RASGEF1B, KLF9, RICTOR, RIN2, STAG2, KLF7, ARHGAP18, SOD2, PTGER3, SLC35F5, MAP4K4, PAG1, MBNL1, ANXA1, HNRNPDL, ACTR3, C4orf46, SPRED1, SYNCRIP, NUP160, NUB1
Column: oncotarget-08-60826.nxml--Unnamed_1
Caption: of 43 genes and a decrease of another 24 genes compared with 37°C (Table **1**)  Table 1. Differentially expressed up/downregulated genesGene SymbolACTR3ANKRD28ANXA1ARHGAP18C4orf46fam107bHNRPDLKLF7KLF9LOC100133690MAP4K4MBNL1NUB1NUP160PAG1PTGER3RASGEF1BRICTORRIN2SLC35F5SOD2SPRED1STAG2SYNCRIP

Paper: PMC5617388
